Gene lists read by software from the paper's tables and supplementary files (Rummagene). Names were converted to human gene symbols, whatever the organism studied; row order is not kept.

Genes (21): ULK1 MARCHF5 FUNDC1 TRIAP1 C19orf12 MRPL12 DISC1 PHB1 BLOC1S1 ATG12 GPER1 RNF5 ATCAY TMEM127 RMDN3 BNIP3L LETM1 IER3 NR2C2 SLC25A14 SPATA19
Column: main.nxml--Gene
Caption: membrane-associated ring finger (C3HC4) 5 [MARCH5]) mitophagy mechanisms (45, 46, 47, 48) were represented (**Table 1**)  A list of genes whose downregulation increased mitochondrial heterogeneity (BAX/OMI-positive phenotype) in siRNA screenRNF5LETM1MARCH5FUNDC1DISC1ULK1ATG12RMDN3NR2C2IER3SLC25A14PHBMRPL12BNIP3LGPER1TMEM127ATCAYTRIAP1C19orf12SPATA19BLOC1S1TRAC1

Paper: PMC9018395
